Paper: PMC12249185
Source: Rummagene, which extracts columns of genes from supplementary tables. Genes are given as human symbols even where the study used another organism, and not in the table's order.

Column: animals-15-01905.nxml-Table_4-Symbol_1
Genes (32): SLC46A1 PAX9 SIGLEC10 GSTA1 FCRLA MST1 TM4SF5 TMEM72 GP2 CR2 FABP1 NOTUM PAX5 P2RY8 SCN2A GBA3 GATM KCNN1 FCRL4 ONECUT2 BTN3A3 SLC9B2 FAM13A GLTPD2 STRA6 TSPAN1 SLC14A1 ARL14 MOGAT1 B4GALNT2 FAM151A ROS1
